Paper: PMC2951866
Gene lists read by software from the paper's tables and supplementary files (Rummagene). Names were converted to human gene symbols, whatever the organism studied; row order is not kept.

Column: supp_ddq337_ddq337supp_table_1.xls-Table_S1-Unnamed_2
Caption: Supplementary Data
Genes (57): TET1, PDE7B, PAPPA, ATP1B3, HAPLN1, KCNMA1, DYNC1LI2, CEMIP, NLGN4Y, RASAL2, HIP1, KLF9, GPM6B, ANO4, DOK6, EDN1, RFTN1, FIBIN, AKR1C1, TLR3, TNFRSF19, TLR4, INSYN1, LIMCH1, KLF7, STC1, SERPINB1, NME7, RCAN2, CASP1, MMP16, OSGIN2, PELI2, MAFB, MAP2, RASSF4, SCARB2, SLC16A1, DUSP4, FAM13C, NEO1, CCBE1, FUT8, RGMB, CORO2B, MGARP, KITLG, ANGPTL2, GULP1, ZNF436, DBP, ATP1B1, DPT, LBH, SYNJ2, RGS4, SOCS5

Column: supp_ddq337_ddq337supp_table_4.xls-data_set_1-Unnamed_2
Caption: Supplementary Data
Genes (78): INKA2, ARF3, MEST, RAPGEF1, ZRANB3, LY6E, MMP17, PTGER3, CPT1C, SLC16A2, HEY1, SGIP1, PHLDB3, DEAF1, TUSC3, BLOC1S6, MAP3K5, DBN1, FKBP1B, STRN4, TACC2, EHBP1L1, ZNRF1, HECTD2, GHR, SDAD1, KLHDC8B, TMEM250, PTHLH, RPGRIP1L, UROS, ZNF706, GNB2, PLPPR4, PKIA, TBC1D32, MARCHF4, CDH4, POLR2L, KLF10, CRIP2, PRR5, MRPS6, UBE2W, FHL1, DLX2, CPE, C8orf34, APEH, POR, CAMK1, JAG1, PTGFR, PRKCD, THY1, DYRK2, DMWD, NSMF, MAMLD1, PIK3R2, PLD3, DLGAP4, PPIL1, PPM1M, OAF, NLGN4X, CHSY3, PGAP1, CCND2, FKBP1A, PLPPR2, SOX4, DENND6B, CTXN1, CMSS1, CDO1, LDOC1, TLE1

Column: supp_ddq337_ddq337supp_table_4.xls-data_set_2-Unnamed_2
Caption: Supplementary Data
Genes (90): C8orf48, POLR2L, CPE, USP25, FGF13, MBOAT7, PPM1M, RXRA, PGAP1, KCTD13, MAMLD1, ORAI2, PKIA, MARCHF4, MGAT4B, LY6E, CFAP251, TAOK2, DEAF1, PRKCD, FKBP1B, GJD3, POR, ARHGAP18, SPATA17, RAPGEF1, PTGFR, FKBP1A, PHLDB3, MLF1, PLPPR2, FHL1, PACS1, PCDHGA3, SULF2, PPM1E, CTXN1, PTGER4, PRR5, EHBP1L1, RELN, TLE1, BDNF, CDO1, DMWD, PLPPR4, ATP6V0E2, NLRP1, C8orf34, R3HDM4, MINK1, FNBP1L, LOXL1, SLC16A2, WNK4, PTHLH, PEG10, HEY1, TMEM68, ADISSP, CDH4, CAPZB, DOCK4, RAB3B, DGKZ, SARAF, DRC9, PEA15, UROS, SMARCA1, NSMF, PTGER3, ARHGDIA, SLC25A23, ABLIM3, IFT27, DUSP4, XRCC4, WDR1, ZDHHC24, GNB2, CALHM6, ZNF706, DYRK2, GPC4, JAG1, CDH11, SH3RF1, PIK3R2, PCSK5

Column: supp_ddq337_ddq337supp_table_4.xls-data_set_3-Unnamed_2
Caption: Supplementary Data
Genes (298): ZNF569, CHMP1A, AP1S2, PKN1, FAAP20, RPP25, PCDHB10, ELOVL2, CALHM6, AFF3, MARCHF4, SLC2A13, PCDHB5, FHL1, MOB3A, PCSK5, ABCC10, H1-10, CDK16, DLGAP4, ARMCX5, PACS1, FNBP1L, STRN4, MAP1LC3A, ZNF532, HNRNPUL1, HSPA5, PTPRF, SPRED1, STK17A, PKIA, GRAMD1A, WDR18, PHF14, TACC2, DOK4, JUP, MAZ, JAK2, KIFC2, SMIM29, HAS3, PPP2R1A, ZNRF1, EIF3J, MAST2, TMEM35A, ZNF285, TMEM167A, ARB2A, ZNF300, CLDN1, DAB2IP, DCAF13, GABBR2, RPL38, ARRDC1, ARHGDIA, WDR1, SOBP, AFF2, ANKRD46, EFCAB7, ZRANB3, ZNF711, POR, HIVEP3, ADISSP, FBLIM1, WNK3, CPE, VAT1, GALNT1, NADK, DLX2, PGD, RPL35A, BDNF, AKT1, PLPPR4, PML, SOX4, EGLN1, ZUP1, MGAT4B, PTGER3, CHRDL1, SAMD5, CSDC2, SAC3D1, DMPK, SHANK2, ZDHHC8, PIK3R2, PPM1M, ZKSCAN7, PTPRJ, VASH2, TSPAN6, DPY19L3, EHBP1L1, FARSB, LSM5, FSCN1, ZNF117, STXBP6, PCDHGA3, PPP1R18, SGIP1, FBLN2, BACH1, LHX2, PGAP1, WLS, ARHGAP28, PTMS, FKBP1B, USP25, SLC52A2, CREB3L1, HRAS, COMTD1, LRFN4, MATR3, FADS2, MMAA, ZNF580, TP53I11, SETMAR, LTBP4, HDAC9, EVL, SH3RF1, KPNA1, SLC16A2, WIZ, HNRNPA0, CDH6, PRRC2C, ARHGAP18, TAGLN2, RAB23, TUBB3, IGFBP2, CC2D1A, ARID1A, DISP1, EPS8, MCOLN1, FGF13, KLHDC8B, CEP68, CTSC, RTN2, EPB41L5, DBN1, CLIP3, GJD3, RAB3B, FAM117B, ZNF605, WRN, PEG10, AKR1C2, PRR14, CAMK1, TUBB, ADGRG6, CDH11, TSPAN4, DAAM1, SCUBE3, ORAI2, ARMC8, AGPAT5, TTC28, RPL23, HECTD3, MEST, PRRT1, RAD9A, CRIP2, TUBB2B, PPM1E, SAMD1, FOXP2, RELN, TSR3, SF3B4, HACD1, RIPOR1, ABI3BP, MOSPD3, ZNF177, INO80E, MTA1, PBX1, CPT1C, DYRK2, GNB2, C8orf34, LDLRAD4, SLC75A1, SMARCA1, GPR161, CYP27C1, ENAH, PLK2, TDG, CDC42BPB, FAM89B, TUSC3, FAT3, PGLS, VEZT, TRIM3, BACH2, VAMP2, SELENON, DMWD, GDPD5, SH3BGRL3, MAMLD1, TUBB4B, MVB12A, AGPAT1, SUCO, TRIM28, PLPPR2, C8orf48, RPGRIP1L, CDH13, GXYLT1, PLCD3, IGF2BP3, UBE2W, TGFB2, LIMS2, BCL9L, EML4, HSPA13, EVI5L, GPX7, PRR5, JMJD1C, KLF10, R3HDM4, SLC1A1, ANK2, DOCK4, DNAAF11, BRD2, SDC3, RYBP, ZNF77, RNFT1, MYEF2, MMP16, OGFRL1, PLXNA3, CAMK2N1, SEMA3C, NRDC, NSMF, CTXN1, SMAD1, PLXNA4, CPNE2, STX12, RIMKLB, KLF13, DDAH2, FAM110A, F2R, DEAF1, HEY1, STRBP, TMEM68, MLF1, SSTR1, MRPS6, ZFP37, NT5DC2, HMGCR, ZNF432, NLGN4X, FADS3, CUX1, MEF2A, UBTF, POSTN, ELOVL4, PLA2G15, HECTD2, AGRN, GRIN2D, ZNF610

Column: supp_ddq337_ddq337supp_table_4.xls-data_set_4-Unnamed_2
Caption: Supplementary Data
Genes (336): UBA1, LRRC41, JAG1, TSPAN6, EPHX1, S1PR1, PFN1, TAOK2, STRN4, AGTR1, TIMP3, HES1, HEY1, CDC42EP4, GNB2, ATP6V0E1, MOB3A, RUSF1, CHRDL1, MOSPD3, LRP4, ZNF706, MVB12A, BTBD2, PRR5, MYADM, LTBP3, CLN3, SLC2A4RG, MBOAT7, ADA2, EPS8, GYS1, EHBP1L1, PEA15, MTA1, CABIN1, FAM3A, TADA3, RFNG, CST3, GXYLT1, ELOVL2, PTGER4, TLR4, KCTD13, PCDHB5, KALRN, WRN, TRAPPC1, RALGDS, APEH, PGAP1, CLIP2, SERP1, MT1X, HLA-G, TMEM39B, USP25, C8orf34, SLC61A1, ITGAV, WDR1, IFT27, GALNT16, TAGLN2, CD81, GAMT, TRIP6, FAM89A, DYNC2LI1, FAAP20, SPRED1, PLXNB3, TPRA1, BRI3, PLPPR2, LGALS3BP, GRN, RNH1, BAG2, RGN, PHLPP1, SLC25A39, SELENOM, VSIR, UBXN6, OSBPL11, SARAF, TP53INP1, CALHM6, DRC9, TMEM259, MED15, SDC2, SAMD1, CPQ, POLR2L, CTSC, WDR18, MAZ, QKI, ATF3, SCAMP4, DRAM1, CBS, PLD3, PDLIM7, ARHGDIA, PCSK5, PHLDB3, SLC27A1, JOSD2, GRINA, TSPAN4, ARHGEF28, HLA-F, LAMB2, SMARCB1, POLR2E, SPICE1, TEX9, GPC4, B3GAT3, FKBP1A, TFE3, ADISSP, SH3BGRL3, CPNE2, EFEMP1, UCKL1, CENPB, DPY19L3, ID4, ZNF300, ANAPC2, SMIM29, RBM42, RIMKLB, NT5DC2, LAMTOR1, FADS3, PGLS, CDC42BPB, FKBP1B, TRIM28, UBXN8, MAPK3, CDK2AP2, ZNF177, PARD6G, LHX2, RETSAT, IFITM3, PPDPF, PIK3R2, EPB41L5, LSM5, PIEZO1, RTL8A, RGS11, CPT1C, ALMS1, PARP12, RAPGEF1, DNAJC10, SLC66A3, INO80E, LENG8, CTSD, TRPS1, OAF, RELA, HLA-C, TSLIG3C, S100A6, FNBP1L, AKT1, PFKFB2, CNOT12, CDK10, SIDT2, SLC25A23, ACTB, CRIP2, MLST8, CARHSP1, ILK, SMARCA1, JUP, TLE1, LSR, CENPT, SIGIRR, SMARCE1, MYL9, CDH4, FHL1, CASKIN2, ZNF532, TMBIM1, HLA-B, DDIT4L, SOX4, ZNRF1, AP1S2, DENND6B, ATP6V0E2, SLC5A3, NHERF1, SLC44A2, HSD17B6, HLA-E, SLC75A1, DCAF13, TTLL3, ALDH4A1, CALR, F2R, HYI, ERAL1, TSPO, SF3B4, MAP7D1, TBC1D32, ADIRF, COPE, SULF2, KIAA0930, CHMP1A, CDO1, BLOC1S6, PPM1M, NLRP1, CYP1B1, METRN, PALLD, SELENON, ZSWIM8, FGF13, PEG10, PTGDS, TMEM222, DMPK, IFITM1, AEBP1, PTGER3, BRAT1, NUCB1, APLP1, EZR, MLF1, WDR6, MED16, DBNL, MRPS6, CC2D1A, DEAF1, HRAS, PGAP6, CD99, SCARA3, PKIA, G6PD, S100A11, HMGN3, PLPPR4, PHF1, TRIM14, SH3RF1, DOCK4, TGFB2, SLC16A2, MGAT4B, IRF9, CYBA, FAM167A, AKR1C3, CCDC22, CTXN1, ABI3BP, TAFA5, CAPNS1, SIN3B, CYP4V2, ZBTB47, CD151, CLU, MAP1LC3A, VEGFB, ZNF581, PTOV1, MT2A, ABLIM3, PICALM, TLN1, NQO1, ZNF580, PIWIL4, RELN, IL17D, SLC25A1, SDAD1, TGFB1, SLC38A10, PPP1R14B, DMWD, INTU, RIT1, MINK1, DDAH2, PRKCSH, PNPLA6, PSMB8, RAB23, AGPAT1, STAT6, SREBF1, CTDSP1, FLNA, TUBB2B, CPE, NPDC1, YWHAE, HMG20B, UGGT2, POR, DBN1, SNTA1, MAP3K5, IFITM2, PRRC2A, ZKSCAN7, MAMLD1, FPGS, LRP10

Column: supp_ddq337_ddq337supp_table_5.xls-Data_set_1-Unnamed_2
Caption: Supplementary Data
Genes (47): KLF10, HECTD2, TLE1, CTXN1, MAP3K5, PLK2, FKBP1A, CMSS1, BLOC1S6, CCND2, STRN4, LY6E, DLGAP4, CPE, FKBP1B, MARCHF4, ZNRF1, UBE2W, MEST, THY1, CAMK1, CPT1C, EHBP1L1, TBC1D32, FGF13, MAMLD1, SGIP1, ZRANB3, DLX2, DENND6B, CDH4, CHRDL1, MMP17, ZNF706, CHSY3, INKA2, PLPPR4, TACC2, NSMF, PPM1M, RPGRIP1L, ARF3, PKIA, TMEM250, DEAF1, UROS, CRIP2

Column: supp_ddq337_ddq337supp_table_5.xls-Data_set_2-Unnamed_2
Caption: Supplementary Data
Genes (13): FKBP1B, PACS1, FKBP1A, FGF13, DGKZ, DEAF1, MARCHF4, DMWD, LY6E, MBOAT7, NLRP1, CTXN1, EHBP1L1

Column: supp_ddq337_ddq337supp_table_5.xls-Data_set_4-Unnamed_2
Caption: Supplementary Data
Genes (39): DYNC2LI1, DOCK4, TSLIG3C, CPE, RUSF1, UBXN6, CRIP2, PRRC2A, WDR18, CABIN1, MLST8, ZNF706, BTBD2, CDK10, ANAPC2, NPDC1, POLR2E, CHRDL1, SLC75A1, RELN, PLPPR4, LTBP3, MGAT4B, SPRED1, STAT6, DEAF1, EHBP1L1, EZR, TAFA5, CTXN1, CPT1C, ZNRF1, PCSK5, TLE1, CCDC22, LHX2, FKBP1A, STRN4, FADS3

Column: supp_ddq337_ddq337supp_table_2.xls-Table_S2-Unnamed_3
Caption: Supplementary Data
Genes (1416): SPCS3, HIPK2, FLOT2, AKAP6, STAT4, OGFRL1, RARG, PRICKLE3, HOXD8, LMNA, FBN1, TGFBR1, GORAB, LZTS2, APLP2, ZFHX3, PPP1R9B, LCAT, AOX1, SBF1, PIGQ, RHBDD3, CEMP1, MAP7D1, SHKBP1, UBA5, FKBP8, CARM1, FOXP2, ZNF605, ZUP1, MAZ, ZNF706, HYI, SRF, PLPPR4, METRN, ILK, TNK2, VAC14, SPEN, SLC5A3, DOK4, CCDC82, LRRC8D, TOX2, MT-ND2, RTL8A, CDC42EP4, NFYA, SERP1, DEAF1, SMARCB1, RUNX1, GYS1, GPSM3, LGR5, TTC7A, TRIM7, ZNF667, DNAJC1, PIWIL4, IL17RA, TCF21, PARVA, ADCK2, SYNGR2, MLLT10, CDK16, CYP27C1, PCSK5, HIC1, PKIA, DRC9, JUND, INTS1, SLC52A2, NSMF, CALHM6, UBE2M, MYO1C, PRRC2C, MOCOS, TAPBP, PLPP2, ZNF568, EHD2, PACS1, LMF2, TIGD7, TGFB1I1, GPR137, PLXNA4, PGAP1, DTX2, HOXA5, EML4, ABCC1, BCL2L1, IL32, NLRP1, KLHL22, HNRNPD, ZNF610, HDAC9, ACTB, ZBTB21, SF3A2, MAP2K2, ANKRD42, RALGDS, HMOX1, WDR1, MAP3K12, NAGPA, ATOSB, NHERF2, GLCCI1, WNT5B, PEG10, CMKLR1, COL13A1, GPR161, SEZ6L2, CSTF2T, ZIC1, DPY19L4, AXL, PRKCSH, TMEM35A, CAPN1, CAMK1, KCND3, THNSL1, FGF13, LDOC1, CAVIN2, DHX29, BCL3, ZFAND3, CCDC102A, CFAP263, PLCD3, RANBP3, SLC38A10, DUSP2, MAP3K11, ALMS1, FAM120A, PDLIM2, RAB11FIP3, ZNF503, SSBP3, FOXK2, OXR1, SGK1, MXRA8, SLC25A22, RIPK4, MFSD6, FGFR2, CERCAM, GDPD5, PPP1R14B, SOX4, ZCCHC2, SLC16A2, FADS2, TRIM25, ZBTB20, PPP1R18, G6PD, PPIL1, APBB1IP, HACL1, RARA, PCDHB16, ZNF432, UBA1, ST6GAL1, VASP, SERPING1, DZIP3, ABCD1, BCL2, HOXA1, ABCC10, TRAK1, INPP4B, GRB2, STX12, CD99L2, CAPNS1, ABHD12, KBTBD4, ABHD14B, HSF1, UBALD1, FAT3, PDLIM5, IDUA, NECAB3, TP53INP1, SREBF1, LTBP4, GPX1, ANKRD52, ABTB1, PCDHGA3, SORBS3, AGPAT1, ITPRIPL2, PBX3, CPNE2, SLC2A4RG, AKAP17A, FBRS, ZNF532, TUBB3, USP25, ACIN1, ZNF672, RABGGTB, ELOVL2, SLC1A1, WDR18, S100A6, UBR4, DAAM1, GNB2, APOL1, APLP1, APBA3, HNRNPUL1, RNF126, ADAM15, DLX2, DAPK3, HIVEP3, PGF, ZNF331, FHL1, PLEKHH2, ZNF177, PDLIM7, MGAT4B, SERPINB7, ITPR1, FAM167B, ZBTB45, SZT2, FAM76B, MRS2, GZF1, ARRDC1, PNMA8A, UBA7, IFITM2, ACAP3, ABHD17A, DDAH2, MTMR1, MAPK12, PLEKHM2, SEL1L, FBLN2, MNS1, BLOC1S6, PTBP1, NEK4, IGSF8, POSTN, TRABD, HGS, AP2A1, AGAP3, ANAPC2, GALNT1, DDIT4L, LENG8, IFITM3, PHF14, ALG5, CNN2, UROS, RPS6KA4, PTHLH, EPS8L2, TNFSF13, STING1, CYBA, ABCB8, TMEM222, PLD3, SLC27A4, CRYBB2, MAPRE3, SIPA1L2, TRAPPC1, HOXC10, CSDC2, CEBPD, PDE7A, HSPA13, MAP2K3, TAP2, PITPNM3, TNNT1, HCFC1R1, ARHGAP18, ATP6V0E2, PSG5, SAMD5, PSD3, FASN, TNFAIP2, DAB1, CNOT12, CCDC66, PHF1, ID1, PEX10, MINK1, F8A1, SIGIRR, CARHSP1, NHSL3, EMILIN2, TGFB1, WIPF1, ZNF628, ELN, VAMP2, ZNF524, GHR, FBXL6, RPL23, LARP1, PPARA, TIMM22, CHAC1, GPC1, CDC42EP5, TRIM61, EIF2S3, TNFRSF25, NSDHL, JUP, AGTR1, SBNO2, HLA-B, CLN8, S1PR1, TRAF4, DBN1, METRNL, ARHGAP23, TKT, INTS2, TIMP2, INSR, ADAM23, SULF2, TPM4, GCLC, CS, AHDC1, SLC25A28, DNAAF5, CDO1, SLC44A2, KDM5C, MOSPD3, HNRNPA3, SGSH, FADS1, PKD1, PTPA, HOXA7, HRH1, MICAL1, NQO1, PCNX3, ATOH8, AP1S2, APRT, ERAP1, WLS, PVR, ATP6V0C, ZFP36L2, ARHGEF28, IL17D, TMEM167A, PCBP2, RIT1, CHRDL1, PEBP1, TRIM14, FLOT1, KALRN, PHLPP1, MECP2, PNPLA6, SLC6A9, DPY19L3, EHBP1L1, GRN, MT2A, RIN3, LHX2, ZNF618, SLC48A1, CEP68, STXBP6, CCDC126, TSPO, KPNA4, SNRNP70, MICU3, ECE1, TRAF7, SH3RF1, EHMT2, GRINA, ANKRD35, SHC1, ZFPM2, PLK2, MEN1, EMC2, RBPJ, OGFR, F2RL2, CYYR1, ZNF684, EVA1B, KCTD13, BRD4, DYRK1B, GNA11, AP3M2, BCL7B, SRPRB, POLR2E, ZSWIM8, DPP9, CLTB, AKT1, CTSD, SF3B4, CASKIN2, ITPK1, ID4, AP1M1, NUMA1, DKK3, ARMCX3, STRN4, PAX3, CYGB, HECTD3, ZNF302, BGN, TAF9B, TMEM219, CRIP2, ARHGDIA, ZKSCAN7, SLC25A29, TPM2, PLSCR3, FAM89A, RAB3B, SDAD1, ADAM33, ANXA6, PSG1, ZNF777, RPP25, MFSD8, DDX20, MYO9B, ITGAV, HSPB6, TUBB, PCDHB10, WBP1, SLC38A9, FES, RTN4IP1, CLU, SPPL2B, THY1, SMARCA1, CC2D1A, PGLS, HTR2B, NAPEPLD, IGF2BP3, DENND6B, DNM2, SLC12A9, PIK3R2, PTOV1, MIPOL1, PXYLP1, C2CD3, ERAP2, FGFRL1, CORO1B, MED27, PRR5, ZNF77, AEBP1, HOMER1, ST7, BRI3, RNH1, PCGF1, COL6A1, HSPA5, RGS11, GPR180, HEY1, ALCAM, MATR3, CABIN1, PYCARD, PGD, WWP2, AFF3, CARMIL1, RGN, ANO4, ZNF573, IGF2BP1, ATXN2L, CTH, RAB38, GPM6B, DMPK, PIK3CD, RIMKLB, RETSAT, VASH2, SERPINI1, CD44, PRRC2A, MAN2A1, ACTN4, ARMCX5, TRIM28, AMDHD2, ATG16L2, OTUD5, SEMA3F, PNN, CAPN3, PEX7, RBCK1, BAIAP2L1, CLN3, ADAMTSL4, YIF1B, EIF5B, PLXNA3, CAB39L, NOL3, PLOD3, PTPRF, TFEB, MCOLN1, STYX, STK35, MBOAT7, RYBP, MAPKAPK3, NFIX, CLEC11A, VDAC3, ZBTB47, UCKL1, DPP7, CCAR2, SHOX, PCDHAC2, FBLIM1, SMPD1, NABP2, ZNF703, NAB2, MRPL4, KCNE4, WNK3, SPATA2, TMEM171, CDK2AP2, GSTT1, RNF19B, MTHFR, A4GALT, RIOK2, PLXNB3, ZNF526, S100A11, RAD23A, ADGRD1, PEF1, ZNF184, LRP10, MAVS, BSG, RETREG2, PEX6, TIMP3, MDH1B, EGLN1, PSG4, RIPOR1, GAS1, CLIP2, BAZ2A, MARCHF2, BAG6, NT5DC2, SELENOM, KLHDC8B, CENPT, INPP5F, FSCN1, RXRB, ENO2, AGRN, SPICE1, SIX1, PRRT1, IQCE, UQCRC1, NPDC1, IFI30, MPG, DLGAP4, PFN1, ARB2A, IER5L, ZMYM6, HAS3, PARP3, VARS1, COPE, SQSTM1, TMEM39B, ZNF280B, JAK2, PEA15, PPM1E, ANKRD9, CPQ, MMAA, VEZT, AGPAT2, FAM3A, SIDT2, CITED2, STAMBP, TTC28, SDC2, B4GALT6, SCAF1, MAU2, MGAT1, EGFR, MMP16, LIMS2, S100A3, ARID1A, ELOVL4, PSG6, SNAPC2, IQCB1, BLVRB, SFSWAP, HACD1, EFHD2, CREB3L1, TNFRSF10D, TENT5A, TP53I11, SOX13, NECTIN2, YWHAE, LOXL1, LRP1, HOXD4, FILIP1L, DUSP1, SLC25A37, DNAJC4, SMC5, RHOBTB3, GIPC1, SHROOM2, CEP290, TAGLN2, UNC93B1, LY6E, CHMP1A, ARHGAP28, EME1, ALDH4A1, ERRFI1, DNAJC12, ALDH3B1, AKIRIN2, CAPS, TMEM68, CLIP3, SLC39A13, CYP1B1, POLM, MAP3K6, MAP1LC3A, DRAP1, TRIM8, CFAP251, WDTC1, PCIF1, OGDH, MVD, SDC1, PTMS, MTRF1L, NCKAP1, HSP90B1, TEAD4, PFKFB2, COL1A1, FAM234A, EPN1, BOK, RANGAP1, ZER1, EPB41L5, MED15, MCC, MIS12, WWOX, EZR, FKBP9, USP35, OBSL1, ZBTB7A, MAP1S, PCDHB5, RFTN2, SLC4A2, AGPAT5, CENPB, MYPOP, SARAF, ZNF711, ZNF219, IFRD2, KIAA0319L, BDNF, DGKZ, IFT74, FLNA, LYRM7, MRPL2, TBCE, ORAI2, RAVER1, LRP4, SLC61A1, GAMT, TFE3, TMCO4, BTBD2, ERBB2, GYPC, MOB3A, DKK1, FBXW5, TLE1, PPP2R1A, THAP2, GGPS1, H1-10, MT1X, SLC35B2, PPP1R12C, JMJD1C, HES1, CST2, HMGN3, MMP17, MARVELD2, ADCY9, SLC35E4, ECM1, ZNF580, GRIN2D, FIZ1, SAC3D1, TLR4, UBXN6, GNAI2, TNRC6A, TLE5, ATP7A, HMG20B, PPM1M, SLC27A1, MAPK8IP3, DCLRE1C, SMAD1, STRBP, MLST8, RALY, INTU, KLF13, ZFY, H2AX, MRPS34, HOXA9, TMEM67, MVB12A, GRAMD1A, STK17A, TSLIG3C, SIN3B, DIRAS2, DCTN1, APEH, MEGF6, ZFP37, LRSAM1, AAAS, BCL9L, SLC35D2, PLAG1, NIPSNAP1, SNX16, GAREM1, TMEM63A, SDC3, AGPAT3, SMG6, FLYWCH1, RRP15, AFF2, SGIP1, FNBP1L, HNRNPA0, SIX4, CAPN15, TRIM3, MORC3, NRSN2, PKN1, FXYD5, CLPTM1, PANK2, RNF26, UBXN8, TEAD1, COL7A1, PPP3CB, XAB2, NFATC4, SMARCE1, EMILIN1, RBM42, STAT6, HSD3B7, CRIP1, HOMER3, TGFB2, NDST1, CNOT3, LSR, SLC7A1, MAST2, RPGRIP1L, BRD2, EPHX1, TADA3, SOX8, OLFML2A, SLC25A1, IGFBP2, TSPAN31, RPRD2, TAFA5, MYEF2, ARHGEF11, MYH11, ITPR3, LDB1, UGGT2, MTSS2, NCLN, CBLN3, PACRGL, TRIP6, PIEZO1, TWF1, NR2F6, CLDN1, CPS1, TECPR1, ZBED1, ENAH, PCBP4, FAM110A, PTGFR, PALLD, IGFBP6, PIGX, F10, IGDCC4, TGIF1, STAT1, GSTP1, LSM12, CTDSP1, SLC25A23, PKN3, SCARF2, SLC8B1, INSIG2, MLF1, ARHGAP35, LRFN4, MLXIP, CAPZB, DNAJC10, PTGER4, RAB11B, RHBDF2, TUSC3, AKT1S1, TCIRG1, QKI, MTFR1, LRRC8E, ATN1, DISP1, PTPRO, PIM3, CD81, TPRA1, FAM89B, EPS8, TLN1, PSG3, AVPI1, B3GAT3, TMBIM1, LRBA, TRNP1, ZDHHC24, SAMD1, TDG, TSC22D1, IRAK1, CSGALNACT1, IER3, PLXNA1, SERINC2, PLPPR2, TSC2, CLCN7, UQCRB, CSF1, WNK4, MEF2D, CUX1, NPR2, PLEKHH3, ZNF397, PTPRJ, GNB5, OAF, ZNF300, CPE, MDFIC, RIN1, SHANK2, KIFC2, H3C6, FADS3, TWIST2, PTGER3, KLF10, TMEM182, FLT3LG, SLC6A8, CDC42SE2, SYDE1, GEMIN8, DAG1, SLC2A6, KDELR3, SSTR1, IFI27, SLC2A13, SLC17A9, NMRAL1, TNFSF12, GALNT16, GPC4, STIM2, DAB2IP, WBP2, MVP, LARP6, TNIP1, EVL, POR, SH3BGRL3, ALDH18A1, ZNF267, TFAP2A, PGGHG, GPX7, ABCC3, PTGDS, EPB41L1, RTN2, SF3A1, TCF3, KLHL42, HSPA1A, SAMD4B, LDLRAD3, TNFRSF11B, PTPN23, OLFML3, STK24, REPIN1, ERAL1, GHDC, SMTN, SPTAN1, PCK2, TMEM97, LSS, AGBL5, CDK10, A1BG, RELN, JAG1, UAP1L1, CHD2, KPNA5, CCDC22, SETMAR, NR1H2, SLC26A6, FAM117B, HLA-E, CAVIN1, UBE2W, PIP5K1C, SPRED1, TMUB1, FPGS, KDELR1, TACC2, ZNF117, ZNF654, MPST, ADAMTS5, ATAD3B, PSMB8, OSBPL11, HLA-F, EVI5L, NAALADL1, RHOG, CCND2, RNPEPL1, CORO6, ASXL1, HMGA1, NUCB1, GALK1, ADA2, EHD1, SEC24D, ADAMTSL5, ARSA, PRR14, CIZ1, PLEC, PPP1R11, SLC25A39, SACK1H, TP53, HDAC7, ZNF581, SFXN3, RFNG, GSTT2, CPT1C, TRIP10, HDAC11, ANKRD46, SERPINE2, FOXC1, GRK2, PRR12, KIF1C, EBF1, MMP14, SH2D5, SLC8A1, SOBP, SCUBE3, CTDNEP1, RAD9A, ADAMTS2, CD248, CEP120, NLGN4X, MPRIP, NUCKS1, BET1L, CPNE7, HFE, TBC1D10B, VASN, PRKCD, HECTD2, IRF2, C1QTNF5, ZNF585A, PARP12, ZNF678, HSF2BP, CCDC8, PLA2G15, EIF3J, PDLIM1, SUPT6H, TMEM214, CLIC2, COMTD1, CAMK2N1, WIZ, YPEL3, PYCR2, SEPTIN1, PDIA3, PKD1L2, AKR1C3, XRCC4, CBX4, SLC75A1, DYRK2, POLR3E, NFS1, PIGK, TNS2, CDKN2A, CCND1, SELENOI, ZNF404, LGALS3BP, MTA1, IL33R, ST3GAL5, NRDC, ZNF569, HLA-G, FBRSL1, ARMC8, CD276, NFKB2, ZFHX4, FBXL8, DOCK4, PTH1R, AKR1C2, TUBB2B, SCAMP4, CHIC1, TSPAN4, ZDHHC12, ZDHHC8, PML, SIX5, MEST, SNTA1, RUNDC3B, GXYLT1, INO80E, SESN3, ZNRF1, CHSY3, CDH11, CYB5R3, CTXN1, MAP7, IPO13, GPR108, ESM1, VAT1, CAPN5, EGLN2, KIF13B, LAMB2, PBX1, HMGCR, DYNC2LI1, RAPGEF1, CAMK2D, HOXA2, CDH13, ULK1, ARHGEF1, ZNF358, PCDH7, CALCOCO1, ZRANB3, UBE3B, SCARA3, SLC12A4, HTRA3, TTLL3, HRAS, PAPOLA, SIRPA, RBAK, KPNA1, CIC, LRRC41, CFL1, RNF43, ANPEP, TMEM204, SEPTIN11, TRPS1, DUSP3, PNPLA2, SEMA3B, PCGF2, ETHE1, ITGA5, RPL35A, SRGAP3, DBNL, BMI1, GJD3, RXRA, KDM6A, TOB1, FARSB, PARP14, UBTF, BAG2, MID1IP1, PARVB, CALM3, TPI1, LTBP3, JOSD2, IFITM1, ATL1, GDAP1, KIAA1217, PSG2, OMD, NDUFB8, TTC39B, VCAM1, ALKBH5, CTBP1, FKBP1B, PSG9, RAB23, DCAF13, TASP1, MAP3K1, ARHGAP1, SREBF2, ASPSCR1, PIK3R1, HDGF, CDC42BPB, CDC42EP1, GABBR2, CHCHD10, FOXRED2, IFT27, DTX3, SEPSECS, LSM5, SKAP2, MAPK3, HSD17B14, ATP13A2, NHERF1, NAP1L3, SHMT2, ATP6V0E1, ATF3, WASHC1, ZNF557, FAM167A, ENG, NIBAN2, PIDD1, MAMLD1, ZNF285, METTL9, SLC66A3, PAPPA, DUSP4, ABCA2, ZFYVE16, FKBP1A, FOSL1, CLSTN1, MMP24, FUBP3, ABLIM3, EPB41L3, FMOD, DYNC2I2, SPATA20, HSD17B6, PCED1B, HPS1, FOSL2, RNFT1, CALR, MKNK2, PKM, OSBPL3, ANK2, NFASC, IRF9, APBB1, PDE4A, ATP5F1D, KIAA2013, TBC1D2, RAB39B, CHCHD7, PGAP6, CDH6, HLA-C, F2R, SPATA17, ITGA3, CD151, TSPAN6, YTHDC1, EFEMP1, CRTC2, TEX9, UBTD1, CUEDC1, ZYX, EGR2, TBCD, TUBB4B, RAB5C, MYADM, SPTY2D1, ZFP36, PHLDB3, GRK6, AP3D1, MARCHF4, SMARCA2, PICALM, ARFGAP1, SEMA3C, GET3, FKBP14, KMT2A, ITGB5, BACH1, B3GALT4, PXN, EFCAB7, RHBDF1, HDAC5, HOXC9, NUDT14, ABI3BP, P4HB, GBF1, MIB2, PARD6G, EXOSC8, MAPKAPK2, ARF3, DMWD, CYP4V2, DIRAS1, ORAI1, MED16, PLCD1, MED25, POLD3, CTSC, ADGRG6, FOXP4, TBC1D17, CTF1

Column: supp_ddq337_ddq337supp_table_7.xls-Data_set_1-Unnamed_2
Caption: Supplementary Data
Genes (18): PHLDB3, PIK3R2, CTXN1, DEAF1, PPM1M, CDH4, LY6E, POR, RAPGEF1, PKIA, STRN4, ZNF706, TLE1, CRIP2, POLR2L, GNB2, PLPPR2, CPT1C

Column: supp_ddq337_ddq337supp_table_7.xls-Data_set_2-Unnamed_2
Caption: Supplementary Data
Genes (15): SLC16A2, SMARCA1, TLE1, FNBP1L, KCTD13, PHLDB3, PPM1M, PKIA, PCSK5, POLR2L, GPC4, PEA15, MINK1, CALHM6, WDR1

Column: supp_ddq337_ddq337supp_table_7.xls-Data_set_3-Unnamed_2
Caption: Supplementary Data
Genes (188): PBX1, EPB41L5, FHL1, RPL23, FBLIM1, C8orf48, ZNRF1, DNAAF11, SUCO, RPL35A, MGAT4B, POSTN, SEMA3C, BACH2, FBLN2, KLHDC8B, ADISSP, DYRK2, F2R, CREB3L1, STX12, CPNE2, MARCHF4, DAAM1, ABCC10, TUBB, POR, TUBB4B, MAMLD1, GNB2, RAB23, FKBP1B, HNRNPUL1, WDR18, TUSC3, KIFC2, PGAP1, TRIM28, PLXNA4, CDH11, HMGCR, ORAI2, NSMF, ZNF300, TAGLN2, HDAC9, AGPAT5, FAAP20, ZNF177, EHBP1L1, TTC28, ADGRG6, SH3BGRL3, MMP16, ELOVL2, EVI5L, TSPAN4, PLCD3, WDR1, MVB12A, ARMCX5, BCL9L, GPX7, AGPAT1, PGLS, PML, ABI3BP, ZKSCAN7, CAMK1, ANK2, ENAH, IGF2BP3, ZNF285, C8orf34, GPR161, ZNF117, PIK3R2, TACC2, DMPK, HECTD2, AKT1, PLPPR2, SH3RF1, AFF2, PCSK5, ZNF711, ANKRD46, PKN1, ZNF432, SHANK2, CHRDL1, EVL, SAMD1, VASH2, STK17A, EPS8, DLGAP4, DOK4, DEAF1, PKIA, ZNF605, LSM5, ARHGAP18, FAM117B, TSPAN6, AKR1C2, CYP27C1, CALHM6, DISP1, SLC16A2, RAB3B, TP53I11, SLC52A2, MEST, INO80E, CHMP1A, WNK3, PACS1, DPY19L3, EML4, SOX4, VAT1, ARHGAP28, COMTD1, TDG, GRAMD1A, PPM1E, STRN4, FADS3, FGF13, JUP, PLA2G15, SOBP, MAP1LC3A, FADS2, PRR14, ARRDC1, DDAH2, DAB2IP, TUBB2B, TUBB3, PLXNA3, LHX2, NT5DC2, GRIN2D, SMAD1, RIMKLB, UBTF, MAZ, GDPD5, WIZ, AGRN, CSDC2, LRFN4, FAT3, ARB2A, DLX2, MOB3A, LIMS2, MOSPD3, CC2D1A, CDH6, HIVEP3, SDC3, MRPS6, FNBP1L, HECTD3, ZFP37, PEG10, ZNF580, SMARCA1, R3HDM4, MTA1, MMAA, CLDN1, FAM89B, GJD3, H1-10, RTN2, ZNF532, MAST2, ZDHHC8, NLGN4X, SLC75A1, SAMD5, TGFB2, TMEM35A, CDC42BPB

Column: supp_ddq337_ddq337supp_table_7.xls-Data_set_4-Unnamed_2
Caption: Supplementary Data
Genes (259): MED16, RTL8A, YWHAE, SLC16A2, TTLL3, LTBP3, HLA-C, HLA-F, RBM42, ZNF581, CHRDL1, JAG1, SH3BGRL3, AP1S2, CDH4, METRN, CPE, GNB2, CYP4V2, MRPS6, SPRED1, CTXN1, LAMB2, AGPAT1, CNOT12, USP25, COPE, MOSPD3, PGLS, TMEM259, ANAPC2, NUCB1, CRIP2, KIAA0930, MED15, SARAF, SIGIRR, MAP3K5, EPHX1, DDAH2, TRIM28, MVB12A, GALNT16, DBNL, RGN, ADISSP, INTU, PGAP1, CDK2AP2, HMGN3, GYS1, PHLDB3, SELENON, PFN1, CALHM6, TSPO, SLC27A1, PKIA, DBN1, RAPGEF1, ELOVL2, S100A6, EHBP1L1, MAP1LC3A, LHX2, PLD3, KCTD13, TBC1D32, SLC38A10, SELENOM, IL17D, PTGDS, TSPAN4, GRN, HRAS, PPDPF, MYL9, DYNC2LI1, PLXNB3, CARHSP1, ZNF532, MAPK3, VSIR, SLC44A2, LSM5, CDO1, RELN, TMEM39B, CCDC22, CDK10, MAMLD1, PRKCSH, RFNG, SIN3B, LENG8, CDC42BPB, HLA-G, BRAT1, SLC25A39, AKT1, TFE3, SOX4, CPNE2, B3GAT3, PALLD, TAFA5, PRRC2A, SERP1, VEGFB, PDLIM7, CLN3, ARHGDIA, SLC2A4RG, MT1X, TAGLN2, HES1, PTGER4, STAT6, PCSK5, IFT27, PTOV1, DENND6B, PPM1M, STRN4, DEAF1, CYBA, TMBIM1, ALDH4A1, ACTB, PTGER3, ATF3, PEG10, CLU, CENPB, BRI3, HEY1, POLR2E, FAAP20, FNBP1L, SDAD1, CASKIN2, ABI3BP, ZNF706, PICALM, POLR2L, TMEM222, UBA1, ALMS1, RIMKLB, PGAP6, CPT1C, PIK3R2, APLP1, CTSD, OAF, FKBP1B, ZNF580, MAP7D1, TLR4, RETSAT, SULF2, FAM3A, PIEZO1, PRR5, FHL1, PLPPR4, RALGDS, DMPK, ITGAV, LAMTOR1, TRIP6, TLE1, SNTA1, SF3B4, MLST8, CAPNS1, DMWD, LRP4, GRINA, RGS11, TLN1, HMG20B, MTA1, ZSWIM8, CLIP2, JUP, FKBP1A, DPY19L3, ABLIM3, CENPT, FGF13, UGGT2, MYADM, SREBF1, FLNA, NPDC1, MAZ, UBXN8, RIT1, TGFB1, GAMT, FADS3, CHMP1A, POR, PIWIL4, MINK1, ZNRF1, PPP1R14B, PEA15, CC2D1A, TSLIG3C, SLC75A1, PHLPP1, CST3, LRP10, BTBD2, TRAPPC1, LSR, EZR, PHF1, DOCK4, ILK, SCAMP4, CD81, ERAL1, CD151, TUBB2B, HLA-B, PLPPR2, RUSF1, CABIN1, MGAT4B, SMIM29, ATP6V0E2, UBXN6, WDR18, SLC25A23, CBS, JOSD2, RNH1, ADIRF, WDR6, PNPLA6, HYI, WDR1, SAMD1, MBOAT7, SLC25A1, HSD17B6, INO80E, TPRA1, CALR, SMARCB1, ZBTB47, LRRC41, TRIM14, UCKL1, RELA, G6PD

Column: supp_ddq337_ddq337supp_table_6.xls-Data_set_4_THRA1-Unnamed_2
Caption: Supplementary Data
Genes (26): DEAF1, EHBP1L1, FKBP1A, TAFA5, CPE, PCSK5, ZNF706, EZR, CHRDL1, CTSD, UBXN6, BTBD2, SLC25A23, CPT1C, PLPPR4, POLR2E, FADS3, MAP1LC3A, MGAT4B, ZNRF1, PRRC2A, PLD3, PEA15, RELA, LHX2, SMIM29

Column: supp_ddq337_ddq337supp_table_6.xls-Data_set_4_THRA1l-Unnamed_2
Caption: Supplementary Data
Genes (17): MED15, APLP1, DBNL, RUSF1, DEAF1, CTSD, PIK3R2, ARHGDIA, MLST8, MAZ, JOSD2, MOSPD3, BTBD2, TRAPPC1, PRKCSH, ACTB, DMWD
